Paper: PMC10198930
Gene lists read by software from the paper's tables and supplementary files (Rummagene). Names were converted to human gene symbols, whatever the organism studied; row order is not kept.

Column: 262_2023_3379_MOESM1_ESM.docx-0-Table_S1_qPCR_primers
Caption: Supplementary file1 (DOCX 1329 KB)
Genes (15): BATF CD69 CXCL10 CXCL9 GAPDH GZMB HAPLN3 ICAM1 IRF1 ISG15 MAFF PRF1 PSMB9 SOCS1 TAP1

Column: 262_2023_3379_MOESM1_ESM.docx-1-Table_S2_RNAseq_revealed_the_IFNγ-mediated_differential_gene_expression_in_A549_cells_1
Caption: Supplementary file1 (DOCX 1329 KB)
Genes (23): APOL1 APOL2 APOL6 BATF2 CCL2 EGR1 FOS HAPLN3 HLA-E ICAM1 IFIT3 IL32 IRF1 IRF9 ITPKC MAFF NAB2 PARP9 PSMB9 SOCS1 TAP1 TOB1 TRIM21
